Paper: PMC8087678 (part 4 of 4)
Source: Rummagene, which extracts columns of genes from supplementary tables. Genes are given as human symbols even where the study used another organism, and not in the table's order.

Column: 41467_2021_22720_MOESM3_ESM.xlsx-Sheet1-Unnamed_1
Caption: associated with the 7,573 PRC2+-CGI promoters, and we first identified hypermethylated PRC2+-CGI promoters (Fig. **1**)  Supplementary Data 1
Genes (1709): A4GALT, ABCB1, ABCB4, ABCC8, ABCC9, ABCG2, ABO, ABR, ACADL, ACAN, ACE, ACOXL, ACP7, ACRBP, ACSL6, ACTA1, ACTN2, ACVRL1, ADAM11, ADAM12, ADAM23, ADAM33, ADAM8, ADAMTS16, ADAMTS17, ADAMTS18, ADAMTS2, ADAMTS20, ADAMTS5, ADAMTS8, ADAMTS9, ADAMTSL2, ADAMTSL3, ADARB2, ADCY1, ADCY4, ADCY5, ADCY8, ADCYAP1, ADCYAP1R1, ADGRA1, ADGRB1, ADGRB3, ADGRL3, ADORA1, ADORA2A, ADRA1A, ADRA1B, ADRA2B, ADRA2C, ADRB1, AFAP1L1, AFAP1L2, AGTR1, AHRR, AIFM2, AJAP1, AK5, AKAIN1, ALDH1A2, ALDH1A3, ALDH1L1, ALK, ALKAL1, ALKAL2, ALOX5, ALX1, ALX3, ALX4, AMER3, AMOTL1, AMPD3, AMPH, ANK1, ANKRD29, ANKRD34B, ANKRD53, ANKRD6, ANKRD60, ANKS1B, ANO2, ANO4, ANPEP, ANXA2R, APBA1, APBB1, APBB1IP, APC2, APCDD1, APCDD1L, ARHGAP10, ARHGAP20, ARHGAP22, ARHGDIG, ARHGEF25, ARHGEF4, ARHGEF6, ARHGEF7, ARK2C, ARL10, ARL9, ARPP21, ASCL1, ASCL2, ASIC2, ASPNAT, ASTN1, ASTN2, ASXL3, ATL1, ATP10A, ATP12A, ATP1B2, ATP2B2, ATP2B3, ATP2C2, ATP6V1C2, ATP8A2, ATRNL1, ATXN7L1, AUTS2, AVPR1A, AVPR1B, B3GALNT1, B3GAT2, B3GNT5, B4GALNT1, B4GALNT2, BAALC, BAIAP3, BARHL2, BARX1, BARX2, BBS5, BCAN, BCL2, BDNF, BEGAIN, BEND4, BHLHE22, BHLHE23, BICC1, BMERB1, BMP2, BMP3, BMP6, BMP7, BMP8B, BMPER, BMPR1B, BNC1, BNIP3, BOC, BRINP2, BTNL9, C10orf53, C10orf67, C14orf132, C14orf39, C1QL1, C1QL2, C1QL3, C1QTNF4, C1QTNF5, C1orf167, C2CD4B, C3orf18, C3orf70, C3orf80, C7orf57, C8orf34, C9orf50, CA10, CA4, CA7, CA8, CABLES1, CABP7, CACNA1C, CACNA1D, CACNA1E, CACNA1G, CACNA2D2, CACNA2D3, CACNB2, CACNB4, CACNG2, CACNG4, CADM1, CADPS, CALCA, CALCB, CALCR, CALN1, CALY, CAMK1D, CAMK2B, CAMK4, CARMIL2, CARTPT, CASR, CBFA2T3, CBLN1, CBLN2, CBLN4, CCBE1, CCDC170, CCDC177, CCDC178, CCDC184, CCDC3, CCDC85A, CCK, CCKBR, CCNA1, CCNI2, CCSER1, CD302, CD34, CD70, CD8A, CDCP1, CDH11, CDH13, CDH2, CDH20, CDH22, CDH23, CDH4, CDH6, CDH7, CDH8, CDHR1, CDK5R2, CDKN1C, CDO1, CELF4, CELF6, CELSR1, CERKL, CES4A, CFAP100, CFAP276, CFAP300, CFAP77, CGAS, CGB7, CGREF1, CHAD, CHAT, CHD5, CHL1, CHODL, CHP2, CHRDL2, CHRM2, CHRM3, CHRNA3, CHRNA4, CHRNA7, CHST1, CHST15, CHST3, CHST8, CIDEA, CITED1, CLDN10, CLDN11, CLDN5, CLEC14A, CLEC2L, CLIC5, CLIC6, CLIP4, CLMB, CLSTN2, CLVS2, CLXN, CMTM7, CNGA3, CNIH3, CNMD, CNNM1, CNPY1, CNR1, CNRIP1, CNTN4, CNTNAP2, COCH, COL11A2, COL14A1, COL19A1, COL23A1, COL24A1, COL25A1, COL2A1, COL4A3, COL4A4, COL5A1, COL6A5, COL9A1, COL9A2, COLEC12, COLGALT2, COMP, CORO2B, CORO6, CPEB1, CPNE4, CPNE8, CPXM1, CR1, CREB5, CRHR1, CRHR2, CRMP1, CRTAC1, CRYBG1, CRYGN, CSGALNACT1, CSMD1, CTNND2, CUX2, CWH43, CXCL1, CXCL6, CYGB, CYP11A1, CYP1B1, CYP24A1, CYP26A1, CYP26B1, CYP4X1, CYP7B1, CYS1, DAAM2, DAB1, DACT2, DBX1, DBX2, DCDC2C, DCHS1, DCHS2, DCLK1, DCLK2, DCLK3, DDIT4L, DDN, DDX25, DEGS2, DENND2A, DEPDC7, DEUP1, DGKE, DGKG, DGKI, DIO3, DIPK1C, DIRAS2, DKK1, DKK2, DLC1, DLEC1, DLEU7, DLGAP2, DLK1, DLK2, DLX1, DLX3, DLX4, DLX5, DLX6, DMRT1, DMRT2, DMRT3, DMRTA2, DNAH11, DNAH8, DOC2B, DOCK10, DOCK2, DOCK3, DOCK8, DOK1, DOK6, DPF3, DPP10, DPP4, DPP6, DPYSL3, DPYSL4, DPYSL5, DRC5, DRD1, DRD2, DRD4, DRD5, DRGX, DSC3, DSCAM, DSCAML1, DST, DTX1, DUOX1, DUOXA1, DUOXA2, DUSP15, DUSP2, DUSP26, DUSP4, DYNC1I1, DYNLT5, DYSF, EBF3, EBF4, ECE2, ECEL1, EDARADD, EDN3, EDNRA, EFCC1, EFEMP2, EFHD1, EFS, EGFLAM, EGR3, EGR4, EIF4E1B, EIF4E3, EIF5A2, ELAVL2, ELAVL3, ELAVL4, ELMOD1, ELOVL2, ELOVL3, EMILIN2, EMILIN3, EML6, EMX2, EN1, EN2, ENOX1, ENTREP2, EOMES, EPB41L3, EPB41L4A, EPDR1, EPHA10, EPHA5, EPHA6, EPHA8, EPHB1, EPHB6, EPHX4, EPO, EPSTI1, ERBB4, ERG, ERICH5, ESPN, ESR1, ESR2, ESRRB, ESRRG, ESX1, ESYT3, ETNK2, ETNPPL, EVA1A, EVC, EVC2, EVL, EVX1, EVX2, EXO5, EYA1, EYA2, EYA4, F2R, FAM135B, FAM13A, FAM149A, FAM162B, FAM163A, FAM174B, FAM181B, FAM184A, FAM184B, FAM20A, FAM237A, FAM43A, FAM43B, FAM53A, FAM78A, FAM78B, FAR2, FAT4, FBLN7, FBN1, FBN2, FBP1, FBRSL1, FBXL16, FBXO39, FERD3L, FERMT1, FEV, FEZ1, FEZF1, FEZF2, FFAR4, FGD5, FGF12, FGF14, FGF3, FGF4, FGF5, FGF8, FGR, FHOD3, FIGLA, FLI1, FLRT2, FLT3, FLT4, FMN2, FMNL1, FNDC1, FOXA2, FOXB1, FOXB2, FOXC2, FOXD1, FOXD3, FOXE1, FOXF1, FOXF2, FOXI2, FOXI3, FOXL1, FOXL2, FOXL2NB, FOXN4, FOXP2, FOXQ1, FREM3, FRMD3, FRMD4A, FRMD4B, FRMD5, FRMPD4, FRRS1L, FRZB, FXYD6, FXYD6-FXYD2, FZD10, GABBR2, GABRA2, GABRA4, GABRA5, GABRB2, GABRE, GABRG3, GAD2, GADL1, GAL, GALNT13, GALNT14, GALNT16, GALNT17, GALNT18, GALNT9, GALNTL6, GALR1, GALR2, GAS2, GASK1A, GATA2, GATA3, GATA4, GATA5, GATA6, GATM, GBGT1, GBX1, GBX2, GCK, GCM2, GCNT4, GCOM1, GDA, GDF10, GDF6, GDF7, GDNF, GFAP, GFI1, GFPT2, GFRA1, GFRA2, GFRA3, GGTA1, GHR, GHSR, GIPC2, GIPC3, GJA3, GJB3, GJB6, GJD2, GLB1L3, GLIPR2, GLIS1, GLIS3, GLP1R, GLRB, GLT1D1, GLYATL1, GNA14, GNAL, GOLGA8A, GPC5, GPC6, GPR101, GPR12, GPR135, GPR139, GPR150, GPR156, GPR158, GPR26, GPR27, GPR37, GPR6, GPR83, GPRIN3, GPX7, GRAMD1B, GRAMD2A, GREB1L, GREM1, GRIA2, GRIA3, GRIA4, GRID1, GRID2IP, GRIK1, GRIK2, GRIK3, GRIK4, GRIN2A, GRIN2B, GRIN2C, GRIN3A, GRIN3B, GRM6, GRM7, GRM8, GRP, GSC, GSC2, GSDME, GSG1L, GSTM3, GSX2, GUCY1A1, GUCY1A2, GUCY1B1, GUCY2D, HAAO, HAND1, HAND2, HAP1, HAS1, HBM, HBQ1, HCK, HCN4, HCRTR2, HDAC9, HECW2, HELT, HES5, HEY2, HEYL, HHEX, HHIP, HHIPL1, HIVEP3, HLA-G, HLCS, HLF, HLX, HMX2, HMX3, HNF1B, HOMER2, HOPX, HOXA1, HOXA11, HOXA13, HOXA6, HOXA7, HOXA9, HOXB13, HOXB5, HOXB8, HOXB9, HOXC10, HOXC12, HOXC4, HOXC5, HOXC8, HOXC9, HOXD1, HOXD10, HOXD11, HOXD13, HOXD4, HOXD8, HOXD9, HPCAL4, HRH1, HRH2, HRH3, HS3ST1, HS3ST2, HS3ST3A1, HS3ST3B1, HS3ST6, HS6ST3, HSF4, HTR1A, HTR1B, HTR1E, HTR2C, HTR4, HTR5A, HTR6, HTR7, ICAM4, ICAM5, IFITM10, IGDCC4, IGF2, IGFBP1, IGFL4, IGSF21, IGSF9B, IHH, IKZF1, IKZF3, IL10RA, IL17D, IL18R1, INA, INHBB, INPP4B, INSC, INSM1, INSM2, INSYN1, INSYN2A, INTU, IQSEC2, IRAK2, IRAK3, IRF4, IRF8, IRX1, IRX4, IRX5, IRX6, ISL1, ISL2, ISLR2, ISM1, ISM2, ITGA11, ITGA4, ITGA8, ITGA9, ITGB2, ITGB3, ITIH5, ITPKB, JAKMIP3, JCAD, JDP2, JHY, JPH4, KANK4, KAZALD1, KAZN, KBTBD11, KBTBD12, KCNA1, KCNA2, KCNA3, KCNA4, KCNA5, KCNA6, KCNA7, KCNAB1, KCNB2, KCNC1, KCNC2, KCNC4, KCND2, KCND3, KCNG1, KCNH1, KCNH4, KCNH5, KCNIP1, KCNIP4, KCNJ12, KCNJ2, KCNJ3, KCNJ4, KCNJ5, KCNJ6, KCNK10, KCNK12, KCNK13, KCNK2, KCNK3, KCNK4, KCNK9, KCNMA1, KCNN2, KCNQ3, KCNQ5, KCNS2, KCNT1, KCNV1, KCTD12, KCTD8, KIAA1217, KIAA1614, KIF19, KIF26A, KIRREL2, KIRREL3, KIT, KL, KLF14, KLF4, KLHL14, KLRG2, KY, L3MBTL1, L3MBTL4, LAMA1, LAMP3, LAMP5, LAYN, LDLRAD4, LEPR, LGI2, LHCGR, LHFPL3, LHX1, LHX2, LHX3, LHX5, LHX6, LHX8, LHX9, LIMD2, LIMS2, LIN7A, LIPG, LKAAEAR1, LMO1, LMO2, LMX1A, LMX1B, LONRF2, LPAR1, LPAR3, LPL, LRAT, LRATD1, LRFN2, LRMDA, LRP1B, LRP2, LRRC10B, LRRC38, LRRC3B, LRRC4, LRRC7, LRRC8C, LRRD1, LRRK2, LRRN2, LRRTM1, LTBP2, LTK, LUZP2, LVRN, LY6H, LY75, LY75-CD302, LYL1, LYPD1, MACROD2, MAFA, MAGI2, MAL, MALL, MAN1C1, MAP6, MAP7D2, MAPK4, MAPT, MARCHF1, MARCHF11, MARCHF4, MAST4, MATK, MBP, MCC, MCF2, MCHR2, MCOLN2, MDFIC, MDGA1, MDGA2, ME1, ME3, MECOM, MEIOC, MEIS1, MEIS2, MEIS3, METTL24, MFSD2B, MGAT3, MGAT4D, MGAT5B, MINAR1, MIXL1, MKX, MLF1, MLNR, MLPH, MMD2, MMP2, MMP23B, MN1, MNX1, MOXD1, MPPED1, MPPED2, MSC, MSX1, MSX2, MT3, MTNR1A, MTUS2, MX1, MXRA5, MYH11, MYL3, MYO10, MYO15B, MYO3A, MYOD1, MYRIP, MYZAP, NACAD, NALCN, NALF1, NAT16, NAV1, NAV2, NCALD, NCAM1, NCAN, NCCRP1, NDNF, NDRG4, NECAB1, NECAB2, NEFH, NEFL, NEFM, NELL1, NETO1, NEURL1, NEUROD1, NEUROD2, NEUROG1, NEUROG2, NEUROG3, NFATC1, NFATC2, NGEF, NGF, NGFR, NIBAN1, NID2, NIM1K, NIPAL4, NKAIN2, NKAIN3, NKAIN4, NKD1, NKPD1, NKX1-1, NKX1-2, NKX2-1, NKX2-2, NKX2-3, NKX2-4, NKX2-5, NKX2-6, NKX2-8, NKX3-2, NKX6-1, NKX6-2, NMUR1, NOG, NOL4, NOS1, NOS2, NOTO, NOTUM, NPAS3, NPAS4, NPB, NPHS2, NPPC, NPR3, NPTX1, NPY, NPY1R, NPY2R, NPY5R, NR0B1, NR2E1, NR2F1, NR5A2, NRARP, NRCAM, NRG1, NRG2, NRG3, NRIP3, NRK, NRN1, NRP2, NRXN1, NRXN2, NRXN3, NSG1, NT5C1A, NTF3, NTMT1, NTNG1, NTNG2, NTRK2, NTRK3, NTSR1, NUP210, NWD2, NXNL2, NXPH1, NXPH2, OBSL1, ODAD2, OGDHL, OLFM1, OLFML2A, OLIG1, OLIG2, OLIG3, OPCML, OPRD1, OPRK1, OSBP2, OSBPL5, OSR2, OTOP2, OTOP3, OTP, OTULINL, OVOL1, OXGR1, P2RX2, P2RX5, P2RY6, P3H2, P4HA3, PADI2, PAH, PAK6, PALLD, PALM2AKAP2, PAPLN, PAQR9, PAX1, PAX2, PAX3, PAX5, PAX6, PAX7, PAX9, PCBP3, PCDH10, PCDH7, PCDH8, PCDHAC1, PCDHAC2, PCDHGC3, PCOLCE2, PCP4L1, PCSK1, PCSK2, PCSK9, PDE10A, PDE1C, PDE2A, PDE3A, PDE3B, PDE4A, PDE4B, PDE4D, PDE8B, PDGFRA, PDX1, PDZD2, PDZD7, PDZRN3, PDZRN4, PENK, PEX5L, PGCKA1, PGR, PHACTR3, PHF24, PHOSPHO1, PHOX2A, PHYHIPL, PIANP, PID1, PIEZO2, PIK3AP1, PIK3CD, PIK3R5, PIP5K1B, PITPNM3, PITX1, PITX2, PITX3, PKNOX2, PLA2G2C, PLA2G7, PLAAT1, PLAAT5, PLAU, PLCB1, PLD5, PLEKHG5, PLK5, PLPPR1, PLPPR4, PLPPR5, PLXDC1, PLXNA4, PLXNC1, PMP22, PNMT, PNPLA5, PODN, POM121L2, POMC, POPDC1, POPDC3, POU2AF3, POU3F1, POU3F2, POU3F3, POU4F2, POU4F3, PPARG, PPFIA2, PPIE, PPM1E, PPM1M, PPP1R14C, PPP1R1B, PPP1R36, PPP1R3C, PPP1R3G, PPP2R2B, PPP2R2C, PRAC2, PRDM1, PRDM12, PRDM16, PRDM2, PRDM6, PRDM8, PREX1, PRICKLE1, PRICKLE2, PRIMA1, PRKCB, PRKCH, PRKD1, PRKG1, PRKG2, PRLHR, PRMT8, PROK2, PROKR1, PROM1, PROX1, PRPH, PRR15, PRR16, PRR18, PRR35, PRR5L, PRRX1, PRSS12, PRTG, PSD, PSMG4, PSTPIP2, PTCHD4, PTF1A, PTGDR, PTGER2, PTGER3, PTGFR, PTH1R, PTH2R, PTHLH, PTPN5, PTPRD, PTPRM, PTPRT, PVALB, PYDC1, PYGO1, PYY, QPCT, QRFPR, RAB31, RALYL, RAMP2, RAPGEF4, RASGEF1A, RASGEF1B, RASGEF1C, RASGRF2, RASGRP2, RASL10A, RASL12, RASSF10, RAX, RBFOX1, RBFOX3, RBM20, RBM24, RBP1, RBP4, RBP7, RCSD1, RELN, RERG, RFLNA, RFX4, RFX6, RFX8, RGMA, RGS10, RGS20, RGS6, RGS7, RGS7BP, RHBDL3, RHCG, RIBC2, RIIAD1, RIMBP2, RIMKLA, RIMS1, RIMS4, RIN3, RIPOR1, RIPOR2, RIPPLY2, RNF150, RNF157, RNF180, RNF182, RNF39, ROBO3, ROR2, RORB, RPH3A, RPRM, RPRML, RPS6KA2, RRAD, RRAGD, RSPO1, RSPO2, RSPO3, RSPO4, RTN1, RTN4RL1, RUBCNL, RUNDC3B, RUNX3, RXFP3, RYR2, RYR3, S1PR5, SACK1B, SAMD11, SARM1, SATB2, SBSPON, SCGB3A1, SCN3B, SCN4B, SCNN1B, SCNN1G, SCRN1, SCRT1, SCRT2, SCTR, SCUBE1, SCUBE2, SCUBE3, SDK2, SDR16C5, SEMA3D, SEMA5A, SEMA5B, SEMA6D, SEMA7A, SEPTIN5, SERP2, SERTM1, SETBP1, SEZ6, SEZ6L, SFMBT2, SFRP4, SFRP5, SFTA2, SGIP1, SH3GL2, SH3RF3, SHC3, SHD, SHE, SHH, SHISA2, SHISA3, SHISA6, SHISA7, SHISA8, SHISAL2A, SHISAL2B, SHOX2, SIDT1, SIM1, SIX2, SIX6, SKAP1, SKOR1, SKOR2, SLC10A4, SLC12A5, SLC13A5, SLC15A1, SLC16A11, SLC16A12, SLC17A7, SLC18A2, SLC18A3, SLC1A2, SLC1A4, SLC22A17, SLC22A3, SLC22A31, SLC24A4, SLC25A48, SLC26A4, SLC26A5, SLC27A6, SLC30A10, SLC30A3, SLC32A1, SLC34A2, SLC35D3, SLC35F1, SLC35F3, SLC35F4, SLC35G2, SLC37A2, SLC38A3, SLC43A1, SLC43A3, SLC46A2, SLC46A3, SLC47A1, SLC4A4, SLC5A7, SLC60A1, SLC6A1, SLC6A11, SLC6A17, SLC6A2, SLC6A20, SLC6A3, SLC6A4, SLC6A7, SLC7A14, SLC7A2, SLC7A4, SLC8A1, SLC8A3, SLC9A3, SLCO3A1, SLFN11, SLFN12L, SLFN13, SLIT1, SLIT2, SLIT3, SLITRK2, SLITRK5, SMARCD3, SMIM32, SMIM43, SMOC1, SMOC2, SMPD3, SMTNL2, SNAP91, SNCA, SNCAIP, SNCB, SNTG1, SNTG2, SNX31, SOCS2, SORCS1, SORCS2, SORCS3, SOX1, SOX14, SOX17, SOX21, SOX3, SOX5, SOX6, SOX7, SOX8, SP5, SP9, SPAG6, SPATA18, SPDYA, SPEF2, SPEG, SPHKAP, SPINK2, SPIRE1, SPMAP2L, SPMIP6, SPOCK1, SPOCK2, SPON1, SPTBN4, SPX, SRCIN1, SRRM4, SRSF12, SSH2, SSTR1, SSTR2, ST3GAL6, ST6GAL2, ST6GALNAC5, ST8SIA1, ST8SIA2, ST8SIA3, ST8SIA4, ST8SIA5, ST8SIA6, STAC, STAC2, STK3, STK32B, STK32C, STMN2, STMND1, STOX2, STUM, STXBP6, SUSD1, SUSD4, SUSD5, SV2B, SV2C, SVEP1, SYBU, SYK, SYNDIG1, SYNE1, SYNGR3, SYNM, SYNPR, SYPL2, SYT10, SYT16, SYT2, SYT6, SYT9, TAC1, TACR1, TAFA2, TAFA4, TAL1, TAMALIN, TBC1D30, TBR1, TBX1, TBX15, TBX18, TBX2, TBX20, TBX21, TBX4, TBXT, TCERG1L, TCF15, TCF24, TDRD10, TEAD4, TENM4, TET2, TFAP2A, TFAP2C, TFAP2D, TFCP2L1, TFPI2, TGFB2, TGFBR3L, THBD, THBS4, THPO, THSD1, THSD7B, TIPE3, TJP1, TLL1, TLR2, TLX1, TLX2, TLX3, TM6SF1, TMC5, TMEFF2, TMEM108, TMEM121, TMEM130, TMEM132C, TMEM132D, TMEM132E, TMEM150C, TMEM163, TMEM171, TMEM176A, TMEM178A, TMEM178B, TMEM179, TMEM200B, TMEM215, TMEM229A, TMEM235, TMEM26, TMEM91, TMIE, TMTC1, TNFAIP8, TNFRSF10C, TNFRSF13C, TNFRSF19, TNFRSF8, TNFSF9, TOX2, TP73, TPBGL, TPPP3, TRABD2B, TRANK1, TRH, TRHDE, TRIL, TRIM17, TRIM36, TRIM67, TRIM7, TRIM9, TRMT9B, TRPA1, TRPC3, TRPC6, TRPM2, TSHR, TSHZ3, TSLP, TSPAN11, TSPAN18, TSPAN9, TTBK1, TTC6, TTLL9, TUB, TUBA4B, TUBB6, TWIST1, TXNRD3, UAP1L1, UBE2QL1, UBXN10, UCP1, ULBP1, ULBP3, ULK2, UNC5A, UNC5C, UNC80, UNCX, USH1C, USP2, UTF1, VASH1, VAT1L, VAV3, VAX1, VAX2, VGF, VGLL2, VGLL3, VIPR2, VSNL1, VSTM2A, VSTM2B, VSTM4, VSX1, VWA3B, VWC2, WDR86, WHRN, WIF1, WIPF1, WIPF3, WNK2, WNK4, WNT1, WNT10A, WNT2, WNT2B, WNT3, WNT3A, WNT5A, WNT5B, WNT6, WNT7A, WNT7B, WNT9A, WNT9B, WSCD1, WT1, ZAR1, ZBTB16, ZBTB7C, ZDBF2, ZEB1, ZEB2, ZFP3, ZFP37, ZFPM2, ZIC1, ZNF232, ZNF287, ZNF365, ZNF382, ZNF385B, ZNF385D, ZNF423, ZNF469, ZNF518B, ZNF804A, ZNF804B, ZYG11A
